Source: Rummagene, which extracts columns of genes from supplementary tables. Genes are given as human symbols even where the study used another organism, and not in the table's order.

Genes (212): SAA1, OVCH1, SP110, DGKE, ANO5, ADAMTS9, FRMD3, DHX58, SIK1, MEFV, SSTR2, SBK1, ETV7, DSP, B3GNT7, MT1M, CSRNP1, IDO1, DNER, P2RX4, MAFB, RORB, MX2, ZNF267, CFB, MAFK, CCL5, TMEM140, CXCL5, MMP3, LYN, CXCL10, NRK, PTGS2, TLK2, AREG, MB21D2, DPP4, CSGALNACT1, HCK, NR4A3, PIM2, SECTM1, ZNF681, EPHA7, TRIM36, OASL, GCNT4, CD38, SP6, CMYA5, PTX3, DOP1A, CCL20, ZBTB16, SQOR, TDRD7, TRIM38, MAB21L2, SLC8A2, C3AR1, DENND3, IL23A, DUSP1, ITGA1, IRAK2, NKD2, CFAP251, IRAK3, ELOVL7, PDK4, RIPK2, IFIT1, ICOSLG, ANGPTL4, KPNA5, IRF7, PLEKHA4, RUNX3, CXCL11, ANGPTL1, PDGFRL, STC1, GBP5, TMEM62, CPEB3, CXCL1, SCLT1, TNIP3, AIM2, L2HGDH, UCN2, SMOC1, TPPP, SERPINA1, HPSE, PTK2B, BRIP1, CARD6, STX11, CYP2J2, MAK, NFKB2, CPED1, SIDT1, SERPINB9, BATF2, GNA15, SLCO4A1, CYP26B1, ZNF107, CREBRF, TNFSF13B, ANO9, INSM1, CSF3, RSAD2, OGFR, ARC, MT1E, EBI3, GATA5, GCH1, FOXO1, SLC7A2, TIPE3, GDNF, TLR3, LONRF3, KLHL25, ANKRD45, NR4A2, MMP13, TNFAIP3, KCNMB3, ZNF678, MAP3K14, NKAIN1, PPM1K, FMNL1, NTRK2, PRRG4, IFIH1, TFPI2, PPP4R4, DGKI, MASTL, GBP4, RASGRP3, C11orf96, CNKSR3, TMEM229B, IFIT2, PID1, COXFA4L3, FUT4, CEACAM1, TRAF1, IRF4, ISG20, SAMD9, EGR1, CD68, TNFAIP6, RET, OXTR, IL11, ZC3H12A, NT5C3A, ARID5A, HLA-F, LAMA3, ATXN7L1, LGMN, RIPOR2, NKX3-1, SGPP2, SCIN, FILIP1L, PDE10A, IL6, ZBP1, VEGFC, CNTN2, TNFSF10, RSPO3, KIF6, MMP10, CD274, IL1A, CGAS, MGLL, P2RX7, ZSCAN29, PIWIL4, UBE2QL1, ARHGAP27, PDE4B, RASSF10, CPM, ERICH3, NEURL3, DCLK3, GCNA, GMPR, MLKL, CXCL2, THEMIS2, MGAT4A, TMEM171, TCF21, KIAA0040
Column: Table_1.xlsx-B_Up_Genes_Gene_Ontology-Gene
Caption: Click here for additional data file

Genes (729): SLC25A23, SLC2A10, POGLUT2, TTYH3, H3C3, PROS1, GSN, HNRNPA1, RPL34, VWA5A, AHNAK, STMN1, GABARAP, AIG1, SAMD1, GMFB, RPS8, COL5A3, GLT8D2, TP53INP1, PARK7, NAPEPLD, H4C4, COL13A1, SERPINF1, ASTN1, SYTL5, PDGFD, RNF144A, ADAMTSL1, CTHRC1, COL11A1, HELLS, TMOD1, HOXB5, CDON, SFXN3, CBX5, DSTN, SERINC5, HINT3, ERG28, GPAM, HS2ST1, SLC35E2B, H1-2, PSAP, CASTOR2, CTXN1, TUBA1A, H2AC8, ATP5PO, ACTB, RPS27L, NRBP2, CMTM4, NES, NLGN4X, FLNB, SCD, LRP8, PBK, FAP, WSCD1, CPXM1, NME1, FAT3, FBLN2, MGAT5, SMC5, TMT1A, DONSON, GPATCH11, APOE, ELMOD2, KDELR3, PLXDC2, NEIL2, MINDY2, CBX3, SLC1A1, ANK3, UNC119B, CDH13, LTBP1, RPS6KA2, NTM, DLG1, RPS3A, GOLIM4, FAABTP, VPS26B, NIPAL3, TENM4, ITGA4, CCNA2, SOD3, EFEMP1, CDCA7, RPL22L1, POLR1E, PET100, TUBA1B, TYMS, ST8SIA2, TRAPPC1, FARSB, NSG1, GRIA1, ROBO1, TMEM14C, MYL6, SMYD3, FAM114A1, CPE, CALCRL, TMEM106C, DLGAP5, GALNT10, RHOJ, EID1, CAV1, SYTL2, NDUFB1, NEK6, LAMC1, RALA, RPS4Y1, PSIP1, F2R, DPYSL3, PPP3CA, TRAM2, ESYT1, ATP5MC1, ARHGAP29, GET1, H3C11, BUB1B, ARL4C, HS6ST1, OLFM2, MAGED1, TNFRSF21, PNRC2, NEDD9, AGGF1, DAG1, COL5A1, GGH, RPS4X, CFI, FIBIN, EBP, LAMA5, PARP1, CD63, COTL1, NCBP2, CD59, RFLNB, CNIH3, FZD5, KIF11, PAFAH1B3, ARL6IP5, PLA2G12A, ADAMTS14, TMEM178A, SERPINE1, NEBL, F2RL1, CDO1, PTMS, ATP5MC3, SACS, ATG4A, TENM2, SERPINH1, MARVELD1, MGP, PCOLCE, LTBP3, CSRP2, CALCA, CAVIN3, PCYOX1, CMTM7, SNN, KCNK2, TMX4, EIF4B, OPHN1, LTBP2, HLA-DRA, TMEM237, CDH11, B3GLCT, ADGRA2, PDK3, RNF141, TIMM21, PHF6, ADD3, PPIP5K1, RCN2, COL8A1, CLU, EDIL3, LIX1, PTGIS, SLC6A15, DHRS3, GCSH, MSMO1, TSPAN9, SLC39A10, CRTAP, HKDC1, FABP7, SCD5, PYGL, TPST2, ANXA11, CBX6, ACTG1, NET1, HOXB2, SPP1, LNPK, LAMTOR4, DCBLD2, HYAL2, IFT80, VAT1L, LDOC1, CCPG1, LRP6, KLHL4, PREP, GSTA4, SOX9, FDPS, TNFRSF11B, NR2F2, FADS1, TIMP2, RNF150, S100A6, COL6A1, NAV1, PALLD, LAMA4, LRRC17, DUSP4, B3GAT3, RO60, CENPQ, TCEAL8, HOMER2, CLDN11, CENPF, DPYSL2, THY1, GOT2, H4C2, THBS1, PRSS23, CNPY4, PMP22, GALNT7, CDH6, UBE2T, AMOT, REC8, ALDH7A1, SLC1A3, MAD2L1, SLC35D1, FAM111B, UACA, MMP16, GAP43, DUT, FZD7, SOX4, H2AC13, NUCKS1, DCLK1, COL10A1, CNN2, HMGCS1, TNFSF4, RPL9, KCNN4, HLA-DRB1, SNCA, COL1A2, SESN3, ITPRID2, G6PC3, MLPH, IDH1, CCDC102B, HLA-DPB1, TMTC3, ITGB5, CACNG4, ABCE1, CCDC167, KIF20A, RPL21, HLA-DQB1, ADORA2B, ETFB, NDUFS5, BIRC5, P3H3, TGFBI, COLEC12, CALM3, ETV1, FLG, RPL7, ZYG11B, CDCA7L, AK5, PIGK, MDFI, PIK3R3, TXNDC15, CCN4, CDK1, TMEM168, ENO1, SCP2, PDGFC, SGCB, GAS6, GBE1, SPOCK1, MXRA5, MFAP5, TUBB2A, PDCD4, RGS4, PHLDB2, BHLHE41, TMTC4, FSCN1, SLC9A7, SLC27A1, H1-4, S100A10, SNED1, ZNF469, FRAS1, ADAM12, H4C9, CD9, ITPKB, SORBS2, NFS1, MFAP2, LOX, DPY19L3, LMNB1, VCL, EEF1G, TPM2, SPTLC3, FBLN1, ANGPT1, OLFML2A, OSBPL3, CERK, H1-3, COXFA4, RPA1, CMKLR2, EEF2K, RPL10, MYO6, RBP1, S100A13, FRMD4A, TRIM2, CD44, EHD3, ANTXR1, HOXB3, PCNP, PIK3R2, EPHA3, PLP2, ARHGAP1, DHCR7, TMEM14B, NPC2, RNF187, SDC1, TAC1, RPL4, UQCRQ, ATP13A2, PRDX2, DHCR24, NREP, PAMR1, TBL1XR1, VLDLR, GNG2, MPC1, RPL22, FZD1, GFAP, TGFB2, ACACA, SARNP, PDZD11, PMEPA1, DNPH1, PSMD10, STK32A, KRT80, TUBB, P3H4, H2BC3, IGFBP6, TOX, BAALC, ALDH18A1, TP53I3, TBC1D8B, TPBG, EIF4EBP2, GPRC5B, SULF2, JUP, MMP24OS, STMN3, MTFR1, MSI2, MORC4, CCND1, FADS2, LDHB, POSTN, KCTD12, HTRA1, SNRPD2, CXCL14, GRAMD4, H2AC11, CDCA4, IFT172, RRM1, GPM6B, SIGMAR1, ADGRL3, OLFML3, HINT1, NT5DC2, RSAD1, SMIM29, BCL7C, AIF1L, CXADR, FCHO2, VASH1, EFNB2, TMBIM6, PTPRS, ST3GAL5, FTO, TOP2A, PRDX5, H3C8, WWTR1, EVL, VCAN, RPL5, PPA2, LAMA2, CNN3, VIM, CYBRD1, SFRP1, TPM1, CRMP1, GTF2H5, PLTP, FAM168A, NDRG4, INSYN2B, B4GAT1, SFRP2, PRKCA, UHRF1, H3C1, ATP6V0E2, UBE2H, G0S2, STEAP3, STEAP2, NXN, P4HA2, UBASH3B, TMED3, H2BC13, SCARA3, RHOBTB1, MORF4L1, GALNT11, PMVK, PAM, PTPN14, MLC1, PCDHGA12, KIFC1, MCAM, YWHAQ, HMGB2, NCAPD2, PCDH18, CETN2, SEMA5A, HLTF, SUCLG2, MEGF10, MKI67, MYLK, ATP9A, ARF5, PREPL, TAF9B, ANXA2, ABHD2, H2AZ2, DPF3, ECM1, SLC14A1, PGRMC1, NLGN1, GJA1, NF2, FIG4, MEGF8, PDPN, H1-5, TXNRD1, ITGAV, MZT2B, GXYLT2, ENC1, NAP1L3, SPARC, SDC3, SCARB1, LOXL1, SHISA5, PLAU, PIGM, MEX3B, ITGA6, SFT2D2, PCDHGA10, AFF2, ANK2, RPL3, EHD2, CD248, CEP55, UBE2E3, IDS, PAQR3, LAMB1, MOXD1, TXN2, ANKRD1, RTL8C, AR, FGFBP3, PDE1C, MCM4, RDH10, H2BC9, HIBCH, ABCD3, CNTNAP3, CMBL, XYLT1, NDUFA12, SYNC, KLF4, BEX4, SMPD1, MGST3, AP1S2, H2AC17, C14orf132, SRI, SLC2A3, MAP4K4, ADAR, AKR7A2, GMDS, H2BC17, PCDHGB7, PCDHGC3, BACE1, PTPRF, DKK3, RAB23, TRAK2, TTC3, ADAM23, VAT1, SHCBP1, GASK1B, MAP1A, NOG, KIF3C, TMEM50B, SLC35B2, CD24, CXXC5, THSD4, CEP78, SLC20A1, THBS2, HLA-DPA1, CALU, COL14A1, LONRF2, LPCAT2, SDC2, CMTM6, AGPAT5, SYNE2, COL4A5, RPL26, ANAPC5, RRM2, TMSB4X, ANXA1, BGN, ABCC4, APOBEC3C, MACF1, GALNT17, PRKX, COL4A6, H2AC4, AHNAK2, HACD3, CTNND2, FDFT1, TIAM1, PXDN, KITLG, TLN2, NME4, PADI2, GALNT1, EEF1B2, MYADM, MLLT11, MXRA7, NEFL, LPCAT1, OAT, FBN2, ITGB4, COL1A1, FAM20C, RPS24, LIPG, NUAK1, CCNG1, LRP1, H2AC16, RPS3, SRPX, TRHDE, ADGRA3, RAB28, MMP2, HMGCR, VKORC1, H2BC14, TIMP3, MAGEH1, RPS7, ALDH1B1, ATP8B1, CENPV, ZMAT3, TUBB3, SVIL, HLA-DRB5, DCAKD, PBX1, CAPN2, BNC2, CALM2, IDI1, MXD4, GALNT5, GULP1, H3C7, MAML3, GM2A, SLC22A17, OCIAD2, PHKB, NIPSNAP1, RSL24D1, GPC4, H3C2, RPL7A, LZTS1, TSHZ1, LGALS1, SH3BP4, FAM162A, MARCKSL1, IL17RD, TRO
Column: Table_1.xlsx-C_Down_Genes_Gene_Ontology-Gene
Caption: Click here for additional data file

Paper: PMC10685929
